Gene lists read by software from the paper's tables and supplementary files (Rummagene). Names were converted to human gene symbols, whatever the organism studied; row order is not kept.

Genes (5): MRC1, MT-CO2, IL6, CD86, IL10
Column: v1.xml--Primers_for_qRT-PCR

Paper: PMC13779658
